Gene lists read by software from the paper's tables and supplementary files (Rummagene). Names were converted to human gene symbols, whatever the organism studied; row order is not kept.

Genes (10): MT-ATP6, MT-CO2, MT-CO3, MT-CYB, MT-ND1, MT-ND2, MT-ND3, MT-ND4L, MT-ND5, PTPRC
Column: LSA-2022-01398_TableS5.xlsx-Table_S5-Unnamed_1

Genes (20): B3GAT1, CCR4, CCR6, CCR7, CD14, CD19, CD27, CD28, CD38, CD4, CD8A, CEACAM8, CXCR3, CXCR5, IL3RA, IL7R, KLRB1, NCAM1, PTGDR2, PTPRC
Column: LSA-2022-01398_TableS12.xlsx-Table_S12-Table_S12_Markers_used_in_the_CyTOF_analysis

Paper: PMC8983398
